Paper: PMC8013979 (part 3 of 3)
Source: Rummagene, which extracts columns of genes from supplementary tables. Genes are given as human symbols even where the study used another organism, and not in the table's order.

Column: Table_1.XLSX-Table_S14-Table_S14_Differences_in_the_expression_of_target_genes_of_antitumor_drugs_between_high_and_low_m6A_score_groups
Genes (144): SHBG, PRKCI, TUBB1, EPX, FCGR1A, NTRK3, RORB, HDAC5, GPRC5A, PRKCG, ERBB3, VEGFB, PRKCQ, RAF1, ATP6V1B2, C1QB, BRAF, POLA1, NEK11, CMPK1, OBP2A, TSHR, TYMP, BCL2, SDC2, LIMK1, HDAC2, CYP11A1, HCAR2, C1S, S100A7, VEGFA, GGPS1, GNRHR, DDR1, ERBB4, ASMT, SERPINB9, GART, SH2B3, IL3RA, PRKCA, DDR2, CD274, IL2RB, ALPG, ESR1, NCOA2, TUBA4A, KIT, FLT1, POLE4, HDAC4, SSTR2, RARRES1, EGFR, KCNJ5, NOLC1, PDK4, PGF, FLT3, PRKCB, SSTR1, ATOX1, LDLR, PRKCZ, AANAT, KDR, MAP4, TF, TCN1, OGA, TOP1MT, KCNJ9, CACNG2, CYP3A7, RRM2B, FOLH1, MAP1A, AR, C1R, THRB, TFF1, CNR2, MAP2, SLC2A2, SSTR5, MPG, NR0B1, MRC1, TRPV4, RRM2, PRKCE, TOP2B, MAPK8, BCR, CD163, FLT4, TUBE1, CSF3R, ARL2, VCAM1, HDAC3, ESRRB, C1QA, POLE3, CHD1, TYMS, XDH, EBP, HDAC6, C1QC, LCN1, CSF2RB, TUBD1, CTLA4, GPER1, HDAC9, IL2RG, THRA, GP1BA, FCGR3B, ROS1, RRM1, FDX1, SLC25A5, PNP, CYP26A1, BECN1, HDAC11, FCGR2B, KCNJ6, HDAC1, CNR1, MAEA, TOP1, CUBN, TUBG1, L1CAM, LIG3, CYP26B1, NAAA, HDAC10, ERBB2
